Paper: PMC9758763
Gene lists read by software from the paper's tables and supplementary files (Rummagene). Names were converted to human gene symbols, whatever the organism studied; row order is not kept.

Column: mmc9.xlsx-Khoo_et_al_gene_signatures_fina-Aggregrated_IFN_resp
Caption: Table S3List of genes used to generate the interferon, T cytotoxic, T exhausted and T memory stem cell signatures
Genes (115): ALPK1 APOL1 APOL2 APOL6 BCL2L14 BST2 C3 CCL2 CCL4 CCL8 CES4A CIITA CMPK2 CXCL10 CXCL11 CXCL2 CXCL8 CXCL9 DDX60 DTX3L DUSP1 EIF2AK2 EPSTI1 ERAP2 ETV7 FBXO6 FOS FOSB GBP1 GBP4 GBP5 GBP7 HAPLN3 HELZ2 HERC6 IFI30 IFI35 IFI44 IFI44L IFI6 IFIH1 IFIT2 IFIT3 IFIT5 IFITM1 IFITM2 IFITM3 IFNA1 IFNAR1 IFNAR2 IL12A IL12B IL15 IL18 IL18BP IL1B IL23A IL6 IRF1 IRF4 IRF5 IRF7 ISG15 ISG20 JAK1 JAK2 JUN JUNB JUND LGALS3BP LGALS9 LPIN2 LPP MX1 NEXN NFKB2 NFKBIA OAS1 OAS2 OAS3 OSM PARP10 PARP12 PARP14 PARP9 PLPP1 PSMB8 PTPN6 RALB REL RELB RTP4 S100A8 SAMD9L SECTM1 SLC37A3 SOCS1 SOCS3 SP110 STAT1 STAT2 TAF4B TAFA2 TAP2 TNF TNFAIP3 TNFSF10 TRAFD1 TRIM21 TRIM22 TYK2 UBE2L6 USP18 XAF1 ZFP36

Column: mmc9.xlsx-Khoo_et_al_gene_signatures_fina-CD8_Cytotoxic
Caption: Table S3List of genes used to generate the interferon, T cytotoxic, T exhausted and T memory stem cell signatures
Genes (68): ABCB1 ADGRG1 ADRB2 AOAH APOBEC3H B3GAT1 C12orf75 C1orf21 CADM1 CCL5 CD244 CD8A CD8B CHN2 CLIC3 CMC1 COLGALT2 CST7 CTBP2 CTSW CX3CR1 CYRIA DAPK2 DKK3 DTHD1 EOMES F2R FCGR3A FCRL3 FCRL6 FGFBP2 FGR FKBP1B GALNT3 GNLY GZMK HLA-DPB1 KIR2DL4 KIR3DL2 KLRC2 KLRC4 KLRD1 KLRF1 KLRG1 LILRB1 MXRA7 NCR1 NKG7 PDGFD PLAAT3 PLCG2 PLEK PPP2R2B PTGDR RCAN2 S1PR5 SAMD3 SCD5 SETBP1 SYNGR1 SYTL2 TGFBR3 TMCC3 TPRG1 TTC16 TYROBP ZEB2 ZNF683

Column: mmc9.xlsx-Khoo_et_al_gene_signatures_fina-CD8_Texhaust
Caption: Table S3List of genes used to generate the interferon, T cytotoxic, T exhausted and T memory stem cell signatures
Genes (254): ABHD15 ABHD4 ACSS2 ADAP1 ADGRG1 ADGRG5 ADPGK ADRB2 AIM2 AKR1E2 ANTXR2 AQP3 AQP9 ARL4C ARMC6 ATCAY ATP9A AXIN2 BATF BBC3 BCL2A1 BCL3 BYSL C1orf21 C9orf152 CASP3 CBX6 CCR2 CCR7 CD160 CD200R1 CD200R1L CD38 CD86 CERS6 CHIC1 CHST2 CLCF1 CLYBL CMPK2 CNR2 CRMP1 CTLA4 CXCL10 CYTH3 DHX58 DISC1 DMRTA1 DNAJB4 DNAJC15 DSE DTL DUSP2 DUSP7 DYNLT3 EGR1 EHD4 ELK3 ELOVL7 EMP1 ENPP5 ENTPD5 EOMES EPAS1 EPHX1 ERRFI1 EYA2 EZH2 FAM241A FGF13 GAB3 GALM GALNT10 GBP6 GNA15 GPATCH4 GPC1 GPR146 GPR183 GRAMD2B GSN GXYLT1 GZMM HID1 HLCS HS3ST3B1 HSD11B1 HSPA1A HSPA1B ICA1 ICOS IER5L IFIH1 IFIT1B IFITM10 IFNG IKZF3 IL10RA IL12RB2 IL18R1 IL18RAP IL4R IL7R INPP4B IRF4 IRF7 ISG15 ISG20 ITGAX ITM2A IZUMO1R JDP2 KCNJ8 KCTD17 KIAA1958 KIF5C KLF11 KLF6 KLK8 KLRB1 KLRD1 KLRG1 LAG3 LCLAT1 LDAF1 LGALS3 LGALSL LITAF LRP6 LYPD6B LYSET MAP2 MDFIC MMD NAPRT NFIL3 NFYA NR1D1 NR4A2 NRGN NRM NUDT11 OAS1 OAS3 OASL OCIAD2 OTULINL OXSR1 PAG1 PARP12 PBX3 PCK2 PDCD1 PDK1 PDLIM1 PERP PKDCC PLA2G2D PLOD2 PLSCR1 PMS1 POGK PRELID2 PRR5L PRSS1 PRSS12 PRSS2 PRSS3 PTGER2 PTPN11 PXYLP1 RARA RECK RGCC RGS1 RGS16 RHBDF2 RIGI RNF144A RRP12 RSAD2 RTL8C RTP4 S1PR1 S1PR5 SATB1 SCRN3 SDCBP2 SEC14L1 SEMA4A SEMA4F SEMA7A SERINC5 SERPINA3 SGK1 SH3BP5 SIDT1 SIGMAR1 SLC11A2 SLC16A1 SLC16A11 SLC17A9 SLC22A15 SLC27A4 SLC37A2 SLC49A4 SLCO3A1 SMURF2 ST14 ST3GAL6 ST6GALNAC3 STAT1 STK39 SYT11 TAF4B TAGLN2 TANK TDRP TIGAR TIGIT TLE1 TMEM109 TMEM154 TMEM250 TMEM37 TNFRSF9 TOB1 TOX TOX2 TP53I11 TRA2A TRAFD1 TREML2 TRIM14 TRIM5 TRPM1 TRPS1 TSPAN32 TWSG1 UBE2L6 UBLCP1 UNC5CL UROS USP18 VIPR1 VMP1 VPS54 WFIKKN2 XAF1 XDH XK ZBP1 ZBTB8A ZNRF3

Column: mmc9.xlsx-Khoo_et_al_gene_signatures_fina-TSEM
Caption: Table S3List of genes used to generate the interferon, T cytotoxic, T exhausted and T memory stem cell signatures
Genes (156): ABCB1 ABHD14B ABLIM1 AFDN AKAP12 ALDOC ALOX5 ALPK1 ANXA1 ANXA2R ARFGEF3 ARHGEF6 B3GNT5 BACH2 BBS12 BNIP3 C1orf162 CA6 CALD1 CAPG CASP10 CD55 CFH CFP CMPK2 CNN3 CSF2 DDX43 DPEP2 DPP4 DSTN DYNC2LI1 ENO2 EPHX2 EPS8 EPS8L2 ERN1 ERO1A FSCN1 GAA GATA3 GBE1 GDPD5 GNA15 GNLY GNRH2 GOLGA8B GPR84 HDGFL3 HECW2 HEMK1 HILPDA HLF HOOK1 HPCAL1 HRH1 HSH2D ID3 IFI44 IFI44L IFIT2 IFIT3 IL13 IL18R1 IL18RAP IL1RN IL2 IL23R IL26 IL3 IRF8 ISG15 KCNK6 KIF5C KLRD1 LAPTM4B LIF LIPA LMAN1 LPIN2 LRP12 LST1 MAOA MB21D2 ME1 MGAT4A MINDY1 MPP2 MPZL2 MRPS26 MYH10 MYO1B MYO3B MZB1 NCKIPSD NGEF NINJ1 NTRK1 OAS1 P4HA1 P4HA2 PAN2 PCSK5 PDE3B PFKFB4 PIK3AP1 PLA2G4A PLAC8 PLCL2 PLEKHG3 PRKX PTGER2 PTGS2 PTPRN PXK RAB8B RBMS1 REXO5 RNF125 RNF157 RORC RRAGD RSAD2 RTKN2 RUBCNL RUNX2 SATB1 SCPEP1 SEC23B SEC24D SEC31B SERPINA1 SERPINE2 SLC39A8 SLC4A10 SLC7A8 SNTB1 SOCS1 SORL1 SPART SPINT2 STAP1 STK17B STXBP1 SYTL2 TM6SF1 TMEM116 TMEM273 TMEM71 TMPRSS6 TNS1 TRIB3 TRIM22 UTRN VDR XBP1

Column: mmc8.xlsx-T_cell_markers_res_0_65-gene
Caption: Table S2Expression of marker genes in each T cell cluster
Genes (1074): A1BG ABCB1 ABHD17A ABI3 ABLIM1 ACAA2 ACTB ACTG1 ACTN1 ACTN4 ACTR3 ADAM8 ADAR ADGRE5 ADGRG1 ADRB2 ADTRP AGTRAP AHNAK AHR AIF1 AK5 AKAP13 AKNA AKT3 ALOX5AP ANK3 ANKRD12 ANTKMT ANTXR2 ANXA1 ANXA2 ANXA4 ANXA5 ANXA6 AOAH AP1M1 APBA2 APLP2 APMAP APOBEC3C APOBEC3G AQP3 ARAP2 ARF1 ARF6 ARGLU1 ARHGAP15 ARHGAP25 ARHGAP26 ARHGDIA ARHGDIB ARID4B ARID5B ARIH2 ARL4C ARL6IP1 ARL6IP5 ARMH1 ARPC1B ARPC2 ARPC3 ARPC4 ARPC5L ARRB2 ASCL2 ATF7IP ATG2A ATM ATP1B3 ATP2B1 ATP2B4 ATP6V0C ATP8A1 ATP8B2 ATRX AUTS2 B2M B3GNT2 B4GALT1 BACH2 BATF BAX BAZ2B BCL11B BCL2 BHLHE40 BIN2 BIRC3 BLOC1S1 BMAL1 BSG BST2 BTG1 BTG2 BZW1 C12orf57 C12orf75 C1orf21 C20orf204 CALM1 CALM2 CALR CAMK4 CANX CAP1 CAPN2 CAPNS1 CAPZB CARD16 CARS1 CASK CASP1 CASP8 CAST CBLB CCDC107 CCDC167 CCDC69 CCDC85B CCDC88C CCL4 CCL4L2 CCL5 CCNH CCNL1 CCR4 CCR6 CCR7 CD164 CD2 CD226 CD247 CD248 CD27 CD28 CD300A CD320 CD3D CD3G CD4 CD40LG CD44 CD47 CD48 CD5 CD52 CD53 CD55 CD58 CD63 CD69 CD7 CD74 CD81 CD82 CD84 CD8A CD8B CD96 CD99 CDC14A CDC25B CDC42EP3 CDK17 CDK2AP2 CDKN1B CDKN2D CDV3 CEBPB CEBPD CELF2 CENPK CEP78 CERK CFL1 CFLAR CHCHD10 CHCHD2 CHD9 CHMP5 CHMP7 CHST11 CHST12 CISD3 CISH CITED2 CKLF CLASP1 CLDND1 CLEC11A CLEC2B CLEC2D CLIC1 CLIC3 CMC1 CMPK2 CNN2 CNTRL COL6A2 CORO1A CORO1B CORO7 COTL1 COX4I1 COX5A COX8A CPA5 CPNE2 CREM CRIP1 CRTAM CRYBG1 CSK CSRNP1 CST7 CSTB CTBP1 CTLA4 CTSA CTSB CTSC CTSD CTSW CX3CR1 CXCR3 CXCR4 CXXC5 CYBA CYCS CYLD CYRIB DBI DDIT4 DDOST DDX17 DDX60 DDX60L DENND2D DGKA DGKD DHRS7 DIAPH1 DNAJB1 DNAJB6 DNAJC1 DOCK8 DOK2 DPP4 DRAP1 DSTN DTX3L DUSP1 DUSP2 DYNC1H1 DYNLL1 EEF1A1 EEF1B2 EEF1D EEF1G EEF2 EFHD2 EID1 EIF1 EIF2AK2 EIF2S3 EIF3A EIF3E EIF3L EIF4A1 EIF4G3 ELF1 ELOB ELOVL5 EMB EML4 EMP3 EOMES EPB41 EPHA4 EPS15 EPSTI1 ERGIC1 ERN1 ESYT2 ETS1 EVI2B EVL EZR F2R FAM107B FAM53B FAS FAU FBL FBXW5 FCGR3A FCMR FCRL3 FCRL6 FERMT3 FGFBP2 FGR FHIP2A FHIT FKBP11 FKBP5 FLNA FLT3LG FMNL1 FNBP1 FOS FOSB FOSL2 FOXP1 FTH1 FXYD5 FYB1 FYN G6PD GAB3 GABARAPL1 GADD45B GALC GAPDH GATA3 GBP1 GBP2 GBP4 GBP5 GCHFR GDI1 GIMAP1 GIMAP4 GIMAP5 GIMAP7 GK5 GLCCI1 GLIPR1 GLIPR2 GLRX GLUL GMFG GNAI2 GNAS GNB2 GNG2 GNLY GNPTAB GOLGB1 GPR155 GPR171 GPR174 GPR183 GPR65 GPRIN3 GRAMD1A GRAP2 GRK6 GSE1 GSTK1 GSTP1 GTF3A GTF3C1 GUK1 GYG1 GYPC GZMA GZMB GZMH GZMK GZMM H1-2 H1-3 H1-4 H2AZ2 H3-3A H3-3B HCLS1 HCST HELZ HELZ2 HERC5 HERC6 HERPUD1 HINT1 HLA-A HLA-B HLA-C HLA-DPA1 HLA-DPB1 HLA-DRA HLA-DRB1 HLA-DRB5 HLA-E HMGB1 HMGB2 HMGN3 HNRNPLL HNRNPUL1 HOPX HSH2D HSP90AA1 HSP90AB1 HSP90B1 HSPA5 HSPA8 HSPB1 HSPD1 ICAM2 ID2 IDH2 IDS IER2 IER5 IFI16 IFI27L2 IFI35 IFI44 IFI44L IFI6 IFIT1 IFIT3 IFIT5 IFITM1 IFITM2 IFITM3 IFNGR1 IGF2R IKZF2 IKZF3 IL10RA IL18R1 IL18RAP IL21R IL2RB IL2RG IL32 IL6R IL6ST IL7R INPP4B INPP5D IQGAP1 IQGAP2 IRF1 IRF2BP2 IRF7 IRF9 ISG15 ISG20 ITCH ITGA4 ITGA6 ITGAL ITGAM ITGB1 ITGB2 ITGB7 ITM2A ITM2B JAK1 JAML JAZF1 JPT1 JUN JUNB JUND KAT6B KDM5D KLF3 KLF6 KLRB1 KLRC2 KLRC3 KLRC4 KLRD1 KLRG1 KLRK1 KMT2A KMT2E LAG3 LAIR1 LAIR2 LAT LBH LCP1 LDHA LDHB LDLRAP1 LEF1 LEPROTL1 LGALS1 LGALS3BP LGALS9 LILRB1 LIMD2 LIME1 LIMS1 LITAF LLGL2 LNPEP LPAR6 LPCAT1 LPGAT1 LRRFIP1 LRRN3 LSP1 LSR LST1 LTB LTK LUC7L3 LY6E LYAR LYST MACF1 MAF MAL MAML2 MAP1LC3B MAP3K1 MAP3K5 MAP3K8 MAP4 MAP4K1 MAPK1 MAPKAPK2 MAPRE2 MARCKSL1 MATK MBP MCL1 MCTP2 MDFIC METRNL MGAT4A MIDN MRPL10 MS4A1 MSN MT-ATP6 MT-ATP8 MT-CO1 MT-CO2 MT-CO3 MT-CYB MT-ND3 MT-ND4 MT-ND4L MT-ND5 MT-ND6 MT2A MTFP1 MTPN MTSS1 MX1 MX2 MXD4 MXRA7 MYBL1 MYC MYH9 MYL12A MYL12B MYL6 MYO1F MYO1G NAA16 NACA NAP1L4 NBEAL2 NCALD NCKAP1L NCOA7 NCOR1 NCR3 NDFIP1 NDUFB2 NDUFB7 NELL2 NFATC2 NFATC3 NFKB1 NFKBIA NFKBIZ NHERF1 NIBAN1 NICOL1 NIN NINJ1 NKG7 NKTR NOG NOP53 NOSIP NPDC1 NPM1 NR1D2 NR4A2 NRGN NRIP1 NSD3 NSG1 NT5E NUCB2 OAS1 OAS2 OAS3 OASL OAZ1 ODF2L OGA OGDH OGT OPTN ORAI1 ORMDL3 OSTF1 OXNAD1 P4HB PABPC1 PAG1 PAK2 PARP1 PARP10 PARP12 PARP14 PARP8 PARP9 PASK PATL2 PAXX PBXIP1 PCED1B PCNX1 PCSK7 PDCD4 PDE3B PDE4D PDE7A PDIA3 PDIA6 PDK1 PECAM1 PELI1 PFDN5 PFKL PFN1 PGAM1 PHACTR2 PHF11 PHTF2 PIK3IP1 PIK3R1 PILRB PIM1 PIM2 PIM3 PIP4K2A PITPNC1 PKM PLAAT3 PLAAT4 PLAC8 PLCB1 PLCL2 PLEC PLEK PLEKHF1 PLEKHG3 PLP2 PLSCR1 PLSCR3 PNPT1 POFUT4 POMP PPBP PPIA PPIB PPM1G PPM1K PPP1CA PPP1R12A PPP1R18 PPP2R2B PPP2R5A PPP2R5C PPP3CC PRAG1 PRDM1 PRDX1 PRDX6 PRELID1 PREX1 PRF1 PRKCB PRKCH PRMT2 PRNP PRR13 PRR5 PRR5L PRRC2B PRSS23 PSAP PSMA7 PSMB10 PSMB8 PSMB9 PSME1 PSME2 PTGDR PTGER2 PTGER4 PTMS PTP4A2 PTPN12 PTPN18 PTPN22 PTPN4 PTPN7 PTPRC PTPRE PTPRJ PXN PYHIN1 RAB18 RAB1B RAB27A RAB29 RAB37 RAB5C RAB5IF RABAC1 RABGAP1L RAC1 RAC2 RACK1 RALGDS RAP1B RAP1GAP2 RAP1GDS1 RAP2A RAP2B RAPGEF1 RAPGEF6 RASAL3 RASSF1 RBM38 RCAN3 RCSD1 REEP5 REL RESF1 RGS10 RHOA RHOC RHOG RIGI RILPL2 RIPOR2 RNASET2 RNF149 RNF166 RNF167 RNF19A RNF213 RNF214 RNPEPL1 RORA RORC RPL10 RPL10A RPL11 RPL12 RPL13 RPL14 RPL15 RPL17 RPL18 RPL18A RPL19 RPL21 RPL22 RPL24 RPL26 RPL27 RPL28 RPL29 RPL3 RPL30 RPL31 RPL32 RPL34 RPL35 RPL35A RPL36 RPL36A RPL37 RPL38 RPL39 RPL4 RPL5 RPL6 RPL7 RPL7A RPL8 RPL9 RPLP0 RPLP1 RPLP2 RPS11 RPS12 RPS13 RPS14 RPS15 RPS15A RPS16 RPS18 RPS19 RPS2 RPS21 RPS23 RPS24 RPS25 RPS26 RPS27 RPS27A RPS28 RPS29 RPS3 RPS3A RPS4X RPS4Y1 RPS5 RPS6 RPS6KA1 RPS6KA3 RPS7 RPS8 RPS9 RRAS2 RSAD2 RSRP1 RTKN2 RUNX2 RUNX3 S100A10 S100A11 S100A4 S100A6 S100B S1PR4 S1PR5 SAMD3 SAMD9 SAMD9L SAMHD1 SARAF SASH3 SAT1 SATB1 SCP2 SEC61B SEC61G SELENOH SELENOK SELENOT SELL SELPLG SEPTIN11 SEPTIN7 SERF2 SESN1 SESN3 SFPQ SH2D1A SH2D2A SH3BGRL3 SH3BP5 SH3KBP1 SHFL SHISA5 SHMT2 SIPA1 SIRAL2 SIT1 SKAP1 SLAMF1 SLAMF6 SLAMF7 SLC15A4 SLC20A1 SLC25A25 SLC2A3 SLC4A10 SLC4A7 SLC75A1 SLC7A5 SLC9A9 SLFN5 SMAD7 SMAP2 SMC4 SMCHD1 SMDT1 SMG1 SND1 SOCS3 SP100 SP110 SP140 SPCS2 SPCS3 SPINT2 SPN SPOCK2 SPON2 SPTAN1 SPTBN1 SQSTM1 SREBF1 SRGN SRP14 SRPK2 SRSF7 SRSF9 SSBP3 SSBP4 SSR4 STAT1 STAT2 STAT4 STING1 STK10 STK17A STK24 STK38 STOM STT3B STX16 SUB1 SUN2 SYNE1 SYNE2 SYT11 SYTL1 SYTL2 SYTL3 TAB2 TACC1 TAGAP TAGLN2 TAP1 TAP2 TBC1D4 TBCB TBX21 TC2N TCF25 TCF7 TCIRG1 TENT5C TERF2IP TESPA1 TFDP2 TGFB1 TGFBR2 TGFBR3 THEMIS TIGIT TIMP1 TIPARP TLE1 TLE4 TLK1 TLN1 TM9SF2 TMBIM6 TMC8 TMED10 TMEM123 TMEM50A TMEM59 TMSB10 TMSB4X TMX4 TNFAIP3 TNFRSF1B TNFRSF4 TNFSF10 TNKS2 TOMM7 TOX TPI1 TPM3 TPM4 TPR TPST2 TPT1 TRABD2A TRADD TRAF3IP3 TRAF5 TRAT1 TRIB2 TRIM22 TRIM25 TRIM56 TSC22D3 TSEN54 TSHZ2 TSPAN32 TSPO TSPYL2 TTC38 TTC39C TTN TUBA1B TUBB4B TXK TXN TXNIP TYMP TYROBP UBA52 UBALD2 UBB UBC UBE2L6 UCP2 USP10 USP11 USP15 USP18 USP28 UTRN VASP VAV3 VCL VCP VIM VMP1 VOPP1 VPS26B VPS37B VSIR WDR1 WIPF1 WNK1 XAF1 XBP1 XCL1 YBX3 YWHAB YWHAH YWHAQ YWHAZ ZAP70 ZBP1 ZBTB1 ZBTB16 ZBTB38 ZBTB7A ZCCHC2 ZEB2 ZFP36 ZFP36L1 ZFP36L2 ZMIZ1 ZNF331 ZNF683 ZYX
